Paper: PMC8471616
Source: Rummagene, which extracts columns of genes from supplementary tables. Genes are given as human symbols even where the study used another organism, and not in the table's order.

Column: cells-10-02489.nxml--Acronym
Caption: in either PRC development or function. Those mentioned in this review are listed in **Table 2**  Genes involved in photoreceptors development and functionABCA4AIFALDOCARL2BPARL6BMPC-KITC2ORF71CACNA1FCACNA2D4CACNAB2CD24CD44CD73CEP290CLDN19CNGA1CNGB1CRB1CX3CL1CX3CR1FGF1FGF9FOXM1GLUT1GNAT1HCN1HIF-1alphaHIF-1betaHK2IGF1IMPG1JAMKCNB1KCNV2KLF4LDHAMCT1MITFMupp1NEUROG1NEUROG2NRLOCLNPAX6DPDE6APDE6BPDE6GPGAM1Pgk1PKMRdCVFREEP6RETGC1RHORP1RP2RPE65RPGRRS1SAGSSEA4TMEM16BTTC8VEGFVHLVSX2WNTZO1
Genes (56): REEP6, RS1, F11R, RHO, TTC8, ARNT, MITF, PDE6A, HIF1A, NRL, IMPG1, LDHA, CNGA1, IGF1, RPE65, CEP290, ARL2BP, CNGB1, SAG, CX3CL1, PDE6G, NEUROG1, PDE6B, CACNA2D4, KLF4, FGF9, FOXM1, ARL6, ALDOC, NT5E, SLC2A1, VHL, CACNA1F, CD24, RP1, OCLN, CLDN19, FGF1, RPGR, CRB1, VEGFA, ANO2, PKM, GNAT1, RP2, NEUROG2, KCNV2, HCN1, PGAM1, ABCA4, CD44, KCNB1, VSX2, HK2, AIFM1, CX3CR1
